Source: Rummagene, which extracts columns of genes from supplementary tables. Genes are given as human symbols even where the study used another organism, and not in the table's order.

Genes (8): PINK1, PLA2G6, PARK7, LRRK2, EIF4G1, PRKN, HTRA2, UCHL1
Column: fonc-15-1506744.nxml-Table_1-Symbol

Paper: PMC12375497
